Paper: PMC3303079
Gene lists read by software from the paper's tables and supplementary files (Rummagene). Names were converted to human gene symbols, whatever the organism studied; row order is not kept.

Column: 439_2011_1094_MOESM3_ESM.doc-15-Gene
Caption: Supplementary material 3 (DOC 2015 kb)
Genes (175): OR5T2 DUSP26 LRRC55 CAMP DEFB109B CYP1A2 OR5M11 H4C9 C14orf39 IQCF1 OR8H2 ELAPOR2 NOX4 NME6 OR8I2 CHORDC1 COX5A OR8H3 OR5M10 CPEB1 OR5J2 NNT TRMT5 H2BC11 DMTF1 CCDC63 ARL14 FAN1 OR9G4 OR5T1 KCND2 LMAN1L OR5AS1 PCBP4 OR5AP2 POC1A VKORC1L1 PRIM2 LGSN OR5T3 OR5F1 H2BC12 FAM219B SIX4 NTS MPI CDC25A GPR62 OR8U8 BTN3A3 BTN2A1 DEFB106A GRM3 NMD3 PDZK1 ZNF322 PRSS16 OR5L2 ROBO1 SIX6 OR5D18 ITGAX C10orf95 PPM1L GJB7 SCAMP2 CRCP OR8U3 AP3B2 TBR1 OR5M8 NUDT17 OTX1 SIX1 ABHD14A OR5I1 PPM1A PRMT2IP OR5D16 SYNCRIP H2AC11 TECRL FBXW12 GUSB FOXP2 ANKRD7 HTR1E DEFB104A RASSF9 TRIM51 CHRFAM7A SCAMP5 RPP25 PTP4A1 BTN1A1 ABT1 ZNF589 RNF115 BTN3A1 IMMP2L FGF10 PHF3 GBE1 CADM2 PPCDC SLC38A6 KCTD7 ZC3H11D OR9G1 OR8K3 OR10AG1 SMIM8 OR8K1 PCNX4 DHRS7 ASL OR5M3 DEFB103A PSMD14 B3GALNT1 ULK3 RRP9 NEGR1 ZNF92 KHDRBS2 EPHA3 RPL29 DEFB105B TANK CSK OR8J1 ACY1 UNC5D BTN2A2 SLC4A10 CD160 RABGEF1 OR5M1 C6orf163 ZNF679 SLITRK1 TJP1 ELAVL4 MMP16 MNAT1 HMGN4 OR5AR1 PIPOX OR8K5 MGAT4C OR8J3 LRFN5 ABHD14B FSD2 DEFA5 TPST1 PARP3 MYO18A DEFB105A GRIK2 SPAG11B CFAP206 CUEDC2 CPLX3 DUSP7 POLR3C CGA OR5W2 EHBP1 OR5M9 RPS17 OR8H1 LRRN3 H2AC12 BTN3A2

Column: 439_2011_1094_MOESM3_ESM.doc-16-Gene
Caption: Supplementary material 3 (DOC 2015 kb)
Genes (193): WDR75 NIPSNAP1 PLAUR NAGLU SNRPN CCR1 LRFN5 CLU NRP2 ROBO4 ZFYVE26 ACHE CHRNB2 CUX1 HTR3C CDH10 SLC9A9 CNTNAP2 TIPARP GPR55 GRM8 PTPN9 ACO2 SPARCL1 SSTR2 RELN FEZF1 NPAS2 GRIA1 DOCK4 GBE1 WNT2 RBFOX1 PER1 UBE3A CD83 SLC25A12 PRLR ZSWIM8 EGR2 GNB2 TSPAN12 ABAT PITX1 GABRA2 PRKN PTGS2 JMJD1C CSMD3 SUMF1 SCHIP1 CHL1 SLC13A1 AGAP1 HTR3A SIT1 ZNHIT1 ROBO1 OMG DAO GATA3 GRID1 PUF60 ZNF385B PRL GSPT1 CHST2 RNF8 HOXB1 ALAS1 CFTR AVPR1A DPH1 IL6ST SLC1A3 UPK3B SMO ROBO2 GIMAP2 LAMB1 IMMP2L SCN7A DBH CD44 BDNF TRAF3IP2 REEP3 FLT1 PRCP GRIK2 GABRG1 DIPK2A ACR SLC6A4 CD38 EN2 TNFRSF10B GFAP PAG1 GABRA5 PCDHA4 DLX2 PDE8A HLA-A TDO2 CCT8 BTN2A1 LANCL1 HDC CHRNA4 HLA-G P2RX5 SEPHS2 CSRNP3 ROBO3 IL32 ITGB1 ITGB7 EGF ARHGEF1 PTPRK GNA15 CD74 NOSTRIN COTL1 JARID2 CTNNA3 GABRB3 MARK1 SAMSN1 FNTA GAS2 PCDH10 GRIN2A ELN DCLK1 ATXN7L1 CCL3L1 FLOT2 DRD3 MIF CNTN3 KCNN4 HSPA1A DLX1 L1TD1 CSNK1D LHFPL3 PDLIM5 ADA STARD3 SLC4A10 NOS2 GLO1 MET FBXO33 STOM CEP57 APOE NRCAM NBEA ALOX5AP CNTN4 ARID1A ELMOD1 LRRN3 SHANK3 HIRA MITF NRXN1 TLK1 UBE2H FOXP2 PLA1A ITGA4 DISC1 SKP1 MORC3 CREB3L2 PLA2G1B FAM107A F13A1 TPM4 PRKCB CYP7B1 OXTR HERC2 DPYD STK39 NLGN1 GABRA1 SERPINE2 CADPS2

Column: 439_2011_1094_MOESM1_ESM.doc-1-Population_cluster; 439_2011_Article_1094.nxml--Cluster; 439_2011_Article_1094.nxml--Pop
Caption: Supplementary material 1 (DOC 198 kb)
Genes (5): C4A C2 C6 C5 C3
